Paper: PMC12144768
Gene lists read by software from the paper's tables and supplementary files (Rummagene). Names were converted to human gene symbols, whatever the organism studied; row order is not kept.

Column: 12993_2025_278_MOESM1_ESM.xlsx-S5_snp_with_nonverbal-Unnamed_5
Genes (401): A4GNT, AADAC, ABCA10, ABHD15, ABLIM3, ABT1, ACP1, ADAM10, ADAMTS16, ADAMTS18, ADAT1, ADCY3, ADCY5, ADGRA2, ADGRF4, AFAP1, AFDN, AGXT2, AHI1, AHSG, AKAP9, AKR7L, ALDH18A1, ALKBH8, ALMS1, ALPK3, ALS2, AMPD3, ANK3, ANKIB1, ANKRD11, ANTXR1, ANTXR2, ARHGAP26, ARHGAP32, ARHGDIB, ARHGEF3, ARSJ, ASAP2, ASPN, ASTN2, ATF7IP2, ATP1A4, ATP2C2, ATP6V0A4, ATP8B2, ATPSCKMT, AURKA, BACE1, BNIP2, BPTF, BRD8, BYSL, C1QTNF6, C7orf57, CACNA1A, CACNA1B, CACNA1I, CALCR, CALM1, CAPSL, CAPZB, CARD8, CASQ2, CAVIN3, CCAR1, CCDC158, CCDC30, CCDC32, CCDC47, CCDC62, CCDC80, CD300LF, CDC25C, CDC42BPA, CENPC, CENPQ, CEP131, CFAP61, CHAF1A, CHRNA2, CIAO2A, CLEC17A, CLNK, CLTC, CNTFR, COL17A1, COL4A1, COL5A2, COL5A3, COPB2, CPAMD8, CPM, CPNE2, CPPED1, CPT1A, CPVL, CPXM2, CRIM1, CROCC2, CRYL1, CRYZ, CUBN, CYP11B1, DAAM1, DBI, DCDC2C, DDX11, DDX27, DENND1B, DENND3, DGKB, DGKG, DLEC1, DLG2, DNAH11, DNAH5, DNAJC6, DPP10, DPP8, DVL2, DZIP1L, ECH1, EGF, EIF4E, ELP5, ENTREP1, EP300, ERN2, ESRP1, EVC2, EZH2, FAM107B, FAM167A, FAM20A, FAM47E-STBD1, FAM53C, FAM81A, FASTKD3, FAT1, FAT2, FBN3, FCRLA, FCSK, FGF17, FHIP2B, FKBP15, FLCN, FMNL2, FPGT, FSIP1, FZR1, GABRR1, GABRR3, GARS1, GCNT3, GDPD5, GHR, GOLGA5, GON4L, GRK2, GRP, HDAC10, HIP1R, HNF1A, HOXA7, HS1BP3, HSD17B12, HSP90AA1, HSPH1, IGFALS, IGSF10, IGSF3, IGSF6, IL38, INTS13, INTS8, ISM1, ITGAL, ITGB4, ITGB6, ITPKB, IVD, JAKMIP3, KCNMA1, KCTD1, KDELR3, KDM3B, KDM5B, KIAA0825, KIAA1549L, KIRREL3, KLHL6, KLK12, KNSTRN, KRT36, LAMA1, LCNL1, LCORL, LDB3, LEKR1, LGMN, LMX1B, LRIG1, LRRC55, LRRC69, LRRIQ3, LSM4, LTBP3, LVRN, MACF1, MAGI2, MAS1, MAST3, MCM10, MCPH1, METTL3, MFF, MFSD12, MGRN1, MIOS, MOCOS, MPP7, MRC2, MRNIP, MROH2B, MRPS17, MRTO4, MS4A10, MTCL1, MUTYH, MYH14, MYH15, MYH3, MYH7B, MYL12B, NADK, NALF1, NETO1, NLRP13, NLRP8, NOBOX, NOS2, NPC1, NR5A2, NUBP2, NUMA1, NUP50, NXPE1, NXPE4, OPCML, OR10A5, OR1B1, OR51E2, OR5AR1, OR5H6, OR5M11, OR6A2, OR8G5, OR8U3, OTOP3, P2RX1, P2RX3, PANK1, PARP15, PCLO, PDE4B, PDZRN3, PFKFB2, PFKP, PHLDB2, PHTF2, PIGB, PIP4K2A, PITPNM3, PKD1L2, PKNOX1, PLCE1, PLXDC2, PODN, POLR1F, POLR2A, PPARGC1A, PPCS, PPP1R3A, PPP2R2C, PRCP, PRDX1, PRMT9, PROC, PRRC2B, PSME3IP1, PTK2B, PTMS, PTPN5, PTPN7, PTPRF, RAB11B, RAB2B, RAB38, RAB3IL1, RABL6, RAD51B, RAP1GAP2, RASAL1, REEP2, REG1B, RFWD3, RHOT2, RMC1, RNF214, RNF43, RNFT2, RPGRIP1L, RPN1, RSPRY1, RYR2, SF3A1, SGCG, SGSM2, SH3YL1, SIGLECL1, SIPA1L2, SLC10A2, SLC10A7, SLC16A5, SLC17A9, SLC24A3, SLC2A4, SLC40A1, SLC47A2, SLC49A4, SLC7A2, SMOX, SNAP23, SNX1, SNX6, SOSTDC1, SPATA4, SPRR1B, SPSB3, SQSTM1, SRRM4, STK11IP, STRADA, SYN3, SYT11, TBCK, TBX18, TCERG1, TEDC2, TES, TFDP2, TJP3, TMEM135, TMEM144, TMEM61, TMPRSS9, TNFAIP2, TNR, TOP1MT, TP53AIP1, TRAF2, TRAPPC9, TRIM21, TRIQK, TRPC4AP, TSPAN11, TTBK1, TTC21B, TTC5, TYW3, UBR1, UBR4, ULK2, ULK4, UNC13A, URGCP, USH1C, USP10, VIRMA, VOPP1, VPS28, VPS37B, VWA3A, VWA5A, WDR73, WDR90, WWP2, XIRP2, XRCC5, YY1AP1, ZBED4, ZFR, ZNF316, ZNF518B, ZNF528, ZNF592, ZNF7, ZNFX1, ZZEF1

Column: 12993_2025_278_MOESM1_ESM.xlsx-S8_dnms_identified_by_vep-Unnamed_4
Genes (26): ATXN1, C4orf50, DHRS4L2, FLG, HLA-DRB5, HRNR, LIAT1, LRP8, MICAL2, MKI67, MUC16, MUC17, MUC3A, OR11H12, OR13C5, PABPC3, PKD2, PLIN4, POLR1G, PRDM9, SCAF1, SNTB1, SUGP2, TRIM64B, TRIOBP, ZC3H3

Column: 12993_2025_278_MOESM1_ESM.xlsx-S10_tada-Supplementary_Table_10_Risk_de_novo_mutated_genes_identified_by_TADA
Genes (5): ANKRD30A, MKI67, OR11H12, PRAMEF1, PRAMEF4
